Source: Rummagene, which extracts columns of genes from supplementary tables. Genes are given as human symbols even where the study used another organism, and not in the table's order.

Genes (591): A2M ABL1 ABLIM1 ABLIM2 ABLIM3 ABRA ACKR1 ACTL6A ACVRL1 ADAMTS13 ADCY2 ADGRV1 ADIPOQ ADRA1D ADRA2B AGT AGTR1 AIF1 AKR1B1 AKT1 ALKBH5 ALOX15 ALX4 ANGPT2 ANXA7 AP3B1 APBB1 APLN APOA4 APOE APP AR AREG ARG1 ASCL1 ASCL2 ATIC ATP7B ATP8A2 AXIN1 BACH1 BARX2 BAX BCAR3 BCL2 BCLAF1 BDKRB2 BDNF BID BMP6 BNIP3L BRCA1 BRD2 BRD3 BRD4 BRIP1 BSCL2 BTG2 CA4 CALCOCO1 CARM1 CASK CASR CAV1 CBX4 CCDC62 CCDC88C CCL2 CCND1 CCND3 CCNDBP1 CD2 CD24 CD38 CDC20 CDC23 CDC27 CDC42 CDC73 CDCA7L CDH13 CDH16 CDH2 CDK2 CDK20 CDK4 CDK5R1 CDKN1A CDKN2A CEBPA CEBPB CEBPD CELF1 CERT1 CFD CFI CHEK1 CHL1 CHUK CIB1 CKS1B CKS2 CLPX CNR1 CNTF COL18A1 COMP CREB1 CREBBP CREM CRTC1 CRY2 CSF1R CSF2 CSF3 CSK CTBP2 CTF1 CTLA4 CTSG CTSO CUX2 CX3CL1 CX3CR1 CXCL1 CXCL12 CXXC4 CYP19A1 CYP2C9 CYP2E1 DAB1 DAPK3 DDIT3 DDX17 DDX5 DIRAS3 DKK1 DLX4 DMAP1 DPH1 DPP4 DYRK1A DYRK1B E2F1 E2F2 E2F3 E2F4 E2F6 E2F7 E2F8 EBF1 EDN1 EDNRA EGF EGR1 EIF2B5 EIF3E EIF4E EIF4H EMILIN1 EP300 EP400 ERBB2 ERBB3 ERBB4 ERG ESR1 ESR2 ETS2 EWSR1 EXT1 EXT2 F2R FAAH FAM13A FBXL17 FBXO31 FBXO4 FBXO44 FBXW8 FECH FFAR4 FGB FGF1 FGF2 FGF7 FGFR4 FOS FOXM1 FOXN2 FOXO1 FOXO3 FUS FZR1 GABPA GABPB2 GATA1 GATA4 GATA6 GDF15 GFI1B GH2 GHRHR GJA1 GLDN GLIS2 GNA15 GNB1 GNB2 GON4L GPBP1 GPR132 GPR4 GPS2 GRB10 GRB14 GRID2 GRN GSTA4 GTPBP4 HAS1 HBB HBG1 HDAC1 HDAC3 HDAC7 HELLS HGF HIPK2 HLTF HMGA1 HMGN5 HNF4A HNRNPA2B1 HOXA9 HOXD10 HPS1 HPSE HRAS HRG HYAL1 ID2 ID3 IFITM1 IFNG IGF1 IGF1R IGF2 IKBKB IKBKG IL10RB IL15 IL19 IL2 IL3 IL31 IL33 IL4 IL6 ILK ILKAP INS INSR IRF6 IRS1 IRS2 ISX ITGAV ITGB3 JARID2 JUN JUND KCNIP3 KCNJ12 KDM3A KDM5B KDR KEAP1 KIF1B KIT KLF1 KLF13 KLF5 KLK4 KRAS LAMA1 LDLR LEPR LGALS3 LIN9 LLGL2 LMNA LPL LRP5 LYL1 MACROH2A1 MAFK MAP2K6 MAP3K1 MAPK1 MAPK11 MAPK14 MAPK3 MAPK8IP1 MAPKAPK2 MAPT MAT2A MAT2B MAX MCF2L MCPH1 MEF2D MEMO1 MEN1 MET METTL3 MITF MKNK1 MMP9 MOS MTA1 MTOR MTPN MUC1 MUC16 MXI1 MYADM MYB MYBL2 MYC MYCBP2 MYCN MYD88 MYL2 NAE1 NASP NBR1 NCAM1 NCF1 NCK1 NCKAP1L NCOA1 NCOA3 NDUFA13 NDUFAF3 NEDD8 NEUROD1 NFASC NFE2L2 NFIC NFIX NFKBIA NFYA NFYB NFYC NGF NHERF2 NKX2-3 NLRP2 NLRP3 NME1 NMU NONO NOS2 NOTCH1 NPAS1 NPAS2 NPAS3 NR1H3 NR2C2 NR6A1 NRAS NRCAM NRG1 NRIP1 NSD1 NSUN6 NT5E NTRK2 NUMB NUPR1 OGA OSM OTUD3 P2RY4 PAK1 PARK7 PAX8 PBRM1 PCOLCE2 PDGFB PDGFC PELP1 PER1 PER2 PES1 PFDN1 PFDN4 PGR PHLPP1 PIAS1 PIK3CA PIK3CG PIK3R1 PIK3R2 PIN1 PKNOX1 PLAC1 PLCG2 PLG PMM2 PMS2 PNPLA2 PNPLA8 PNRC1 POLR3G PON1 POU3F2 POU3F3 PPARA PPARG PPARGC1A PPP1R1B PRDX2 PRDX6 PRKACA PRKCI PRKCSH PRKG1 PSEN1 PSMD10 PTEN PTGER2 PTGS2 PTH PTHLH PTOV1 PTPN11 PTPRF PTPRT PTPRU RABL6 RAC3 RANBP10 RBCK1 RBL1 RBL2 RBM5 RBX1 RCAN1 REG3A REM2 RETN RETNLB RGS20 RHEB RHOA RND3 RNF126 RNF187 RNF19A RNF20 RNGTT RNMT RPA1 RPLP0 RPRD1B RPS9 RRAD RRP1B RSL1D1 RUNX1 RUNX2 RUVBL2 RXRA S100A4 S100A8 S100A9 S100P S1PR1 S1PR2 S1PR3 SATB1 SEC63 SEL1L SHANK3 SHCBP1 SHH SHOX SIN3B SIRT1 SIRT6 SKP1 SLC1A5 SLC30A7 SLC52A1 SLC5A5 SMAD7 SMARCA4 SMARCD3 SMARCE1 SMG6 SMOC2 SMPD3 SNCA SNIP1 SNW1 SOCS3 SOCS7 SOD1 SOX2 SP1 SP100 SP2 SP3 SPHK1 SPI1 SPZ1 SREBF1 SRPK2 STAT3 STIM1 STK11 STUB1 SUMO1 SUZ12 SYN1 SYN2 TAF1 TBX2 TBXT TCF3 TCF4 TCF7L2 TEAD1 TEAD2 TEAD3 TEAD4 TENM1 TET2 TEX11 TFAP2A TFDP1 TGFA TGFB1 TGFB3 TGFBR2 THRB TIMELESS TMEM139 TMPRSS4 TNF TNFSF11 TNFSF12 TNFSF9 TNIK TNRC6B TOB1 TOB2 TOP2A TOR1A TP53 TP63 TP73 TRPC1 TSC1 TSC2 TSLP TXNIP URGCP URI1 USP15 VAX2 VCAN VDR VENTX VHL VWF WFDC1 WNT2 XPO1 YAP1 YY1 ZBTB17 ZFAT ZFP36 ZFPM1 ZNF106 ZNF496 ZYG11A ZYG11B
Column: sj-xlsx-5-jcb-10.1177_0271678X221098811.xlsx-IPA_Regulator_24H_GMH_vs_Cont-Upstream_Regulator
Caption: sj-xlsx-5-jcb-10.1177_0271678X221098811 - Supplemental material for Temporal brain transcriptome analysis reveals key pathological events after germinal matrix hemorrhage in neonatal rats  Click here for additional data file

Genes (1062): A2M ABCA1 ABCA4 ABCB4 ABCC1 ABCG1 ACACA ACACB ACAT1 ACO1 ACOX1 ACSS2 ADA ADAM12 ADAM17 ADAM9 ADAMTS5 ADCYAP1 ADGRF5 ADIPOQ ADORA2A ADORA2B ADORA3 ADRA2B AEBP1 AGER AGPAT2 AGT AGTR1 AGTRAP AHR AIFM1 AIMP2 AKR1C3 AKT1 AKT2 ALB ALDH1A1 ALDH1A2 ALKBH5 ALOX15 ALOX5 ALX3 AMBP ANGPT2 ANKH ANKRD17 ANXA1 ANXA7 AP3B1 APC APOA1 APOB APOE APP AQP11 AR AREG ARHGAP21 ARHGDIG ARNT ARNT2 ATF3 ATF4 ATG7 ATIC ATN1 ATP6AP2 ATP6V0A2 ATP7B ATP8A2 B4GALNT1 B4GALT1 BACH1 BAP1 BAX BBC3 BCAP31 BCL2L1 BCL6 BCL6B BCOR BDNF BGN BID BIRC5 BMAL1 BMI1 BMP2 BMP7 BNIP3L BRCA1 BRD2 BRD4 BRMS1 BSCL2 BSG BTK BTNL2 C3 C3AR1 C5 C5AR1 C9 C9orf72 CACNA1A CALCA CALR CAMP CARD9 CASP1 CASP8 CASR CAT CAV1 CBFA2T3 CBFB CBL CBX5 CCAR1 CCL11 CCL2 CCL20 CCL3 CCL5 CCN1 CCN2 CCN5 CCNC CCND1 CCR1 CCR2 CCR5 CD14 CD2 CD200 CD24 CD247 CD28 CD300LD CD36 CD38 CD40 CD40LG CD44 CD5 CD5L CDC42 CDH1 CDH11 CDK19 CDKN1A CDKN1B CDKN2A CEBPA CEBPB CEBPD CEBPE CETP CFB CFTR CHADL CHD5 CHUK CIDEC CLDN1 CLDN2 CLEC1B CLN8 CLPP CNR1 CNTF COL18A1 COL4A3 COLQ CORT CPXM1 CR1L CREB1 CREB3 CREBBP CREBZF CREM CRH CSF1 CSF1R CSF2 CSF2RA CSF3 CSNK2A1 CST5 CTNNB1 CTNNBIP1 CTSG CTSS CX3CL1 CX3CR1 CXCL12 CXCL2 CXCL3 CXCL5 CXCL8 CYB5R4 CYP27A1 CYP2E1 CYP2J2 CYP3A4 CYP51A1 CYP7A1 DAB1 DAB2IP DBI DCX DDIT3 DDX5 DEF6 DGCR8 DHX9 DICER1 DKK2 DLL4 DMP1 DNMT3A DOCK8 DOT1L DPP4 DRD2 DSP DUSP1 DYSF E2F1 E2F2 E2F3 E2F4 EBF1 ECM1 ECSIT EDN1 EDNRA EEF1A2 EFNA3 EGF EGFR EGLN1 EGR1 EIF2AK2 EIF2AK3 EIF4E ELAVL1 ELAVL3 ELF1 ELN ELOVL2 ELOVL5 EMP2 ENG EP300 EP400 EPAS1 EPB41 EPHB4 EPO ERBB2 ERBB3 ERBB4 ERG ERN1 ESR1 ESR2 ESRRA ETS1 ETV4 ETV5 F2 F2R F3 FABP2 FABP4 FADD FAS FBN1 FBXW7 FCGR1A FDFT1 FECH FEM1A FES FEV FFAR3 FGF1 FGF10 FGF18 FGF19 FGF2 FGF21 FGF7 FGF8 FGFR1 FGFR2 FGFR3 FH FHIT FHL2 FLI1 FLT1 FLT3LG FMO3 FN1 FNDC5 FOLR1 FOS FOSL2 FOXA1 FOXC2 FOXM1 FOXO1 FOXO3 FOXO4 FOXP1 FSTL1 FUBP1 FUT8 FZD8 G6PC3 G6PD GAB2 GABPA GAL3ST1 GALNS GAS6 GAS7 GAST GATA1 GATA3 GCK GDF2 GFAP GFI1 GH1 GIP GLI1 GLI2 GLI3 GLIS2 GMFG GNA14 GNA15 GNAI3 GNAQ GNG13 GNMT GNPTAB GPNMB GPR34 GPR37L1 GPR84 GPS2 GPX1 GRB10 GRIN2B GRN GSC GYS2 HAND1 HAND2 HAS2 HDAC1 HDAC2 HDAC3 HDAC5 HDAC6 HEPH HES1 HGF HIC1 HIF1A HMGA1 HNF1B HNF4A HNRNPA2B1 HNRNPAB HNRNPK HOXA10 HOXA3 HOXA5 HOXA7 HOXA9 HOXC6 HOXC8 HOXC9 HOXD10 HPGDS HRAS HRG HSD11B1 HSD17B13 HSF1 HSF2 HSP90AA1 HSP90B1 HSPA5 HTT IAPP ICAM1 ICMT ICOS ID2 ID3 IDH1 IDH2 IDO1 IFNA2 IFNA4 IFNAR1 IFNAR2 IFNB1 IFNE IFNG IFNGR1 IFNK IFNL1 IFNLR1 IFNW1 IFRD1 IFT88 IGF1 IGF1R IGF2 IGF2BP2 IGFBP1 IGFBP2 IKBKB IKBKG IKZF1 IKZF2 IKZF3 IL10 IL10RA IL11 IL11RA IL12A IL12B IL13 IL13RA2 IL15 IL15RA IL16 IL17A IL18 IL1A IL1B IL1R1 IL1RN IL2 IL21 IL27 IL3 IL33 IL4 IL5 IL6 IL6R IL6ST IL7 IL9 ILK ING1 INS INSIG1 INSIG2 INSR IPMK IRAK3 IRAK4 IREB2 IRF1 IRF2 IRF3 IRF4 IRF6 IRF7 IRF8 IRS1 IRS2 ITGA11 ITGA3 ITGA5 ITGA9 ITGAL ITGB1 ITGB2 ITGB3 ITGB8 ITK JAK1 JAK2 JAK3 JUN JUNB JUND KAT2B KDM2B KDM3A KDM5A KDM6B KDR KEAP1 KIF3A KIT KITLG KLF11 KLF15 KLF17 KLF2 KLF3 KLF4 KLF6 KRAS KRT17 L1CAM L2HGDH LAMA5 LCK LCN2 LDHB LDLR LEF1 LEP LEPR LFNG LGALS1 LGALS3 LGR4 LIF LIFR LILRB1 LIMS2 LIPE LIPG LLGL2 LMNA LMNB1 LPIN1 LPL LRP1 LRP2 LRP8 LRPAP1 LRRC8C LSP1 LSS LTA LTB4R LTBR LUM LY86 LYN MACROH2A1 MAFB MAFF MAFG MAFK MAP2K1 MAP2K4 MAP2K6 MAP2K7 MAP3K1 MAP3K14 MAP3K5 MAP3K7 MAP3K8 MAP4K4 MAPK1 MAPK11 MAPK14 MAPK8 MAPK9 MAPKAPK2 MAPKAPK3 MAPT MAS1 MAX MBTPS1 MC3R MCAM MCOLN2 MCU MDM4 MECOM MECP2 MED13 MEF2C MEF2D MET METTL3 MFSD2A MIF MITF MKNK1 MLX MLXIPL MMP1 MMP13 MMP9 MOG MOGAT1 MPZ MRTFA MRTFB MSC MSI2 MSTN MTA3 MTOR MTPN MTTP MUC1 MYB MYBL2 MYC MYCN MYCT1 MYD88 MYOC MYOD1 NACA NAMPT NBEAL2 NCF1 NCOA1 NCOA2 NCOA3 NCOA6 NCOR2 NCSTN NEDD9 NEFL NET1 NEUROG1 NFASC NFAT5 NFATC1 NFATC2 NFE2L2 NFIX NFKB1 NFKBIA NFYA NFYB NGF NHLH2 NKX2-1 NKX2-3 NKX3-1 NLRP3 NLRX1 NME3 NOG NOS2 NOS3 NOSTRIN NOTCH1 NOTCH3 NOX4 NPC1 NPC2 NPM1 NPPB NR0B2 NR1H2 NR1H3 NR1H4 NR1I2 NR1I3 NR3C1 NR3C2 NR4A1 NR4A3 NR5A2 NR6A1 NRAS NREP NRG1 NRG4 NRXN1 NSUN6 NT5E NUPR1 NXF1 OBP2B OGA OGT OLIG2 OLR1 ONECUT1 OPA1 OSBPL8 OSCAR OSM OSMR OSTM1 PAF1 PAPPA PARP1 PARP2 PAX3 PAX5 PBX1 PBX2 PCYT1A PCYT2 PDE6B PDE8A PDGFB PDGFC PDX1 PEBP1 PEMT PEX5L PGR PHLDA1 PIAS2 PIK3AP1 PIK3CA PIK3CG PIK3R1 PIK3R2 PIWIL4 PKIA PKNOX1 PKP2 PLA2G2D PLA2R1 PLAA PLAG1 PLAT PLAU PLAUR PLCD1 PLG PLIN1 PLIN2 PLIN5 PLK3 PLP1 PML PMP22 PNPLA2 POFUT1 PON1 POR POSTN POU2F2 POU5F1 PPARA PPARD PPARG PPARGC1A PPARGC1B PPID PPIF PPIG PPP3CA PPT1 PRDM1 PRKAA1 PRKAA2 PRKAG3 PRKAR1A PRKCA PRKCB PRKCD PRKCI PRKCZ PRKD1 PRKDC PRKRA PRL PRMT5 PRNP PSEN1 PSEN2 PSME3 PTEN PTGER4 PTGES PTGES3 PTGS1 PTGS2 PTH PTHLH PTP4A1 PTPN11 PTPN3 PTPN6 PTPRJ PTX3 PURA QKI RAB11A RAB1B RAB7B RAC1 RAC2 RAF1 RAG1 RAP1B RAPGEF3 RAPGEF4 RARA RASSF1 RB1 RBL1 RBPJ RCE1 RDH8 REL RELA RELB RELN REST RET RETN RETNLB RGS10 RGS6 RHBDF2 RHO RHOA RHOJ RICTOR RIGI RIPK2 RNASEH2A RNF139 RNF31 ROCK2 ROR1 RORA RPTOR RTN4 RUNX1 RUNX2 RUNX3 RXRA RXRB S100A4 S100A8 S100A9 SAA1 SAMD4A SAMSN1 SASH1 SATB1 SCAP SCARB1 SCD SCGB1A1 SCGB3A2 SCIN SEL1L SELENOS SELPLG SEMA7A SENP1 SERPINE1 SERPINE2 SERPINF1 SFRP1 SFTPD SGCB SGCD SH3KBP1 SH3TC2 SHC1 SHH SIGIRR SIM1 SIRPA SIRT1 SIRT2 SIRT4 SIRT6 SKIL SLC13A1 SLC29A1 SLC2A1 SLC4A1 SMAD1 SMAD3 SMAD4 SMAD7 SMARCA2 SMARCA4 SMARCB1 SMYD1 SNAI1 SNAI2 SNCA SOCS1 SOCS2 SOCS3 SOD1 SOD2 SOST SOX10 SOX11 SOX2 SOX4 SP1 SP110 SP3 SPARC SPDEF SPI1 SPIB SPINT2 SPOP SPP1 SPRY1 SPZ1 SQSTM1 SREBF1 SREBF2 SRSF1 SRSF2 SS18 ST8SIA1 STAR STAT1 STAT3 STAT4 STAT5A STAT5B STAT6 STIM1 STK11 STK4 STK40 STRA6 SYK SYVN1 TAF4B TAL1 TAS1R3 TBX21 TBX5 TCF12 TCF3 TCF4 TCF7L2 TCIRG1 TCL1A TEAD1 TEAD2 TEAD3 TEAD4 TERT TET2 TFAP2C TFEB TFRC TGFA TGFB1 TGFB2 TGFBR2 TGM2 THBS1 THRA THY1 TICAM1 TLN1 TLR2 TLR3 TLR4 TLR5 TLR7 TLR9 TMBIM6 TMPRSS4 TNF TNFAIP3 TNFRSF10A TNFRSF1A TNFRSF1B TNFRSF8 TNFRSF9 TNFSF11 TNFSF12 TNFSF13B TNNI3 TOB1 TOP1 TP53 TP53BP2 TP63 TP73 TRAF2 TRAF3IP2 TRAF6 TREM1 TREM2 TRIB1 TRIB3 TRIM24 TRIM29 TRPC4AP TRPV4 TSC1 TSC2 TSG101 TSLP TUT1 TWIST1 TWIST2 TXN2 TYROBP UBE2I UCHL3 UCP1 USF1 USF2 USP18 USP22 UTRN UTS2R VCAN VDR VEGFA VEGFB VHL VIM VIP VIPR1 VSX2 WDFY2 WNT3A WNT5A WT1 WWC1 WWTR1 XBP1 XDH YAP1 YBX1 YY1 ZAP70 ZBTB16 ZBTB17 ZDHHC2 ZEB2 ZFHX3 ZFP36 ZFPM1 ZMIZ1 ZMYND10 ZNF106 ZNF202 ZNF281 ZNF652 ZXDC ZYX
Column: sj-xlsx-5-jcb-10.1177_0271678X221098811.xlsx-IPA_Regulator_72H_GMH_vs_Cont-Upstream_Regulator

Genes (243): ABCA1 ACTR3 AHCTF1 AIMP1 AKIRIN1 ALAD ALAS2 ALKBH7 ALOX15 ALYREF ANAPC1 ANGPTL4 ANKRD50 APLN APOLD1 APOO ARAP1 ARC ARF5 ASAP1 ATF7IP ATG13 ATP5F1C ATP5F1D ATP5IF1 ATP5MC3 ATP5ME ATP5MF ATP5MG ATP5PD ATP5PF ATP6V1G1 BHLHE40 BLOC1S4 BLOC1S5 BLVRB BNIP3 BNIP3L BOK BPGM BTG2 C1QBP CAPZB CAT CCK CCT8 CDC25B CDC42 CDKL5 CHKA CIBAR1 CISD1 CLEC16A CMPK1 CNBP CNN2 CNN3 CNOT6L COL14A1 COTL1 COX6A1 COX6B2 COX7B COX7C COX8A CPTP CSRP1 CUX1 CYC1 DAB2 DBI DCUN1D5 DICER1 DIP2B DNAJC15 DST DSTN DUSP1 EGR1 EIF5A ELK4 ELOVL4 EZR F3 FAT1 FAT3 FECH FER FIS1 FLRT2 FXN GABARAPL2 GADD45G GAPDH GCC2 GCLM GNPTAB GPX1 GSTK1 HBB HBEGF HDAC4 HDAC9 HECW2 HERC1 HK2 HMBOX1 HMOX1 HNRNPD HSPA2 HTT HUWE1 ICE1 ID1 IDH3B IER5 INA IRS1 JUNB KIF13A KIF19 KIF27 KLHL24 KMT2A LMNA LRIG2 LRP1 LSM3 MAD2L1BP MBTPS1 MED1 METTL5 MRPL20 MRPL33 MRPL43 MRPS11 MRPS18C MT2A MTAP MTHFR MTX2 NCOA3 NDUFA11 NME1 NPM1 NR1I4 NRDE2 NSD3 NUTF2 ODC1 OLA1 OST4 PACSIN3 PFDN2 PFDN4 PFKFB3 PGAM5 PPARGC1A PRDM2 PSEN1 PTGES3 PTN RAB5C RABGAP1 RANBP1 RBBP7 RBM38 RBX1 RCHY1 RELCH RFC3 RHOB RICTOR RIOK3 RPL22L1 RPL31 RPL35 RPL36 RPL37A RPL41 RXYLT1 S1PR3 SBNO2 SDC4 SDHC SEC16A SEC22B SEC61G SERP2 SESN1 SESN3 SETD5 SETD7 SFXN4 SLC25A4 SLC25A5 SLC2A1 SLITRK2 SLITRK5 SMAD4 SMCR8 SPCS1 SPG11 SPRY2 SSH2 STOML2 STX12 SUB1 SUCLG1 TAF10 TAGLN TBC1D5 TENM3 TFDP2 THOC7 TK1 TM9SF4 TMED9 TMEM165 TMEM70 TNRC6B TOM1L2 TOMM20 TRAPPC3 TRIP10 TRMT112 TTC17 TUSC2 TXNDC17 UBE2A UBN1 UBR2 UCP2 UROD VCL VPS13C WDFY3 WDR19 WDR81 WIPI2 XRCC4 YBX3 YWHAQ
Column: sj-xlsx-3-jcb-10.1177_0271678X221098811.xlsx-GOplot_6H_GMH_vs_Cont-genes
Caption: sj-xlsx-3-jcb-10.1177_0271678X221098811 - Supplemental material for Temporal brain transcriptome analysis reveals key pathological events after germinal matrix hemorrhage in neonatal rats  Click here for additional data file

Genes (215): ADD2 AGAP1 AGO1 AIDA AKAP6 AKT3 ALAS2 ALOX15 ANK1 ANK3 ANTKMT APBA1 APC2 ARFGEF3 ARHGAP23 ARHGAP35 ARHGEF25 ARID1A ARID2 ARK2C ARL6IP1 BCAP31 BIN2 BIRC6 BMP2K BMP5 BRCA1 BUB1 BUB1B C3 CAMSAP1 CAMTA1 CBARP CCDC47 CCNB1 CCND1 CCNF CCS CD14 CD63 CDC42BPB CDCA3 CDCA8 CDK1 CDK5R1 CDKL5 CDKN2C CENPW CEP350 CEP55 CHD5 CKS2 CLSTN2 CNOT1 COPS2 CRTC1 CRY1 CSF2RB DCC DCHS1 DCLRE1C DENND2B DEPDC1B DHFR DOCK3 DPF3 DSCAM DSCAML1 ECT2 EEF1D EIF2B1 EP400 EPHB2 FABP7 FAF2 FAT1 FAT3 FCGR3A FKBP10 FLRT1 FOXO1 FYN GBF1 GNG4 GPR108 GSK3B GUCY1A2 HAS3 HCFC1 HCLS1 HDAC4 HERC1 HIP1 HIP1R HMOX1 HSPA2 HUWE1 HYDIN ICAM1 INPPL1 INSR INTS7 IQSEC1 IRS1 IRS2 ITPK1 KAT6A KCNQ2 KCTD9 KIF18B KIF1A KIF26A KIF2C KIF4A KIFC1 KLF7 KMT2A LGALS3 LRRC55 LSM3 MAPK8IP2 MCM5 MDGA1 MECP2 MIB1 MICAL3 MKI67 MN1 MOB1B MT2A MTDH MTRF1 MVB12B MYCBP2 MYO18A MYRF NCOR1 NCOR2 NDC80 NDST1 NES NFASC NLGN1 NLGN3 NOB1 NTRK3 NUSAP1 OSBPL8 PACS2 PCLO PDE4D PER1 PFDN5 PKD1 PLAU PLXNA4 POMT1 PRC1 PREPL PRKAR2A PTEN PTTG1 RABGAP1L RAI1 RAPGEF1 RBFOX2 RBM4 RELN RFC2 RNF152 RPA2 SARM1 SBF2 SESN3 SGO1 SHC3 SHISA6 SLC39A10 SLC4A1 SLC4A8 SMC4 SMCR8 SOCS3 SOX5 SPC24 SPEN STIL TACC3 TANC2 TBC1D12 TBC1D16 TENM3 TENM4 TET2 TIMP1 TK1 TNFRSF12A TNKS TNR TOP2A TPX2 TRIM67 TRIO TSPYL4 TTBK2 TUBB6 TXNDC12 UBE2C UHRF1 UPP1 USP22 WDR82 WNK2 ZBTB16 ZSWIM8
Column: sj-xlsx-3-jcb-10.1177_0271678X221098811.xlsx-GOplot_24H_GMH_vs_Cont-genes

Genes (934): A3GALT2 AADAT AAMDC AARS1 ABCA1 ABCC3 ABCG1 ABHD4 ACACB ACADL ACADVL ACOT1 ACP5 ACR ACSM3 ACSS1 ADAM15 ADAM17 ADAM9 ADAMTS1 ADAMTSL4 ADCY7 ADD1 ADGRE1 ADGRE5 ADGRG1 ADGRV1 ADH5 ADRM1 ADSL ADSS2 AEBP1 AGRN AGTRAP AHNAK AIF1 AK2 AKAP13 AKIRIN2 AKNA AKTIP ALPK1 ALPK3 AMIGO2 AMPD3 ANGPTL4 ANKRD11 ANKRD13A ANO6 ANXA1 ANXA2 ANXA4 AP1AR AP1S1 AP2M1 AP4B1 APBB1 APLP1 APOBEC1 APOBR APOE AQP4 ARF1 ARF3 ARHGAP17 ARHGAP25 ARHGAP27 ARHGAP30 ARHGAP45 ARHGAP9 ARL11 ARL8A ARMC9 ARPC1A ARPC1B ARPC2 ATF3 ATF6B ATL1 ATM ATP13A2 ATP1A2 ATP5F1A ATP5F1B ATP5F1C ATP6V0B ATP6V0D1 ATP6V1B2 AXL B4GALNT1 B4GALT1 BAG3 BCAT1 BCL2A1 BCL2L14 BCL3 BCS1L BGN BIN2 BLMH BLNK BLVRB BMF BMP1 BMPR1A BOK BOP1 BTK C1QA C1QB C1QC C1QTNF4 C2 C3AR1 C5AR1 CADPS CAMK1 CAPG CAPN3 CARD14 CARD9 CAV2 CCDC8 CCDC88B CCL2 CCL3 CCL4 CCL7 CCNO CCT2 CCT6A CCT7 CCT8 CD14 CD180 CD200 CD200R1 CD22 CD276 CD33 CD4 CD44 CD48 CD53 CD63 CD68 CD81 CD84 CD86 CD9 CDC37 CDC42SE1 CDH8 CDK5 CDO1 CEBPA CELA1 CELSR1 CENPF CENPT CENPU CFD CFH CFP CHD2 CHD7 CHMP7 CHTF18 CIB1 CKS2 CLEC4D CLEC7A CLIC1 CLTA CLTB CLU CMKLR1 CMTM3 CMTM6 CNDP1 CNIH2 CNN3 CNR2 COL11A1 COL12A1 COL16A1 COL17A1 COL27A1 COL4A1 COL4A2 COL4A5 COL5A2 COMT COPS5 COPS8 COX5A CP CPNE3 CPNE5 CPT1A CRB2 CRMP1 CSDC2 CSF1 CSF1R CSF2RA CSF2RB CSRP1 CSTB CTDSP1 CTNNA2 CTNNBIP1 CTPS1 CTSA CTSB CTSC CTSE CTSH CTSS CTSZ CUL2 CX3CR1 CXCL13 CXCL16 CYBA CYBB CYP51A1 CYP7B1 CYTH2 CYTH4 DAB2 DAG1 DAP DAPK3 DAZAP2 DBI DCLRE1C DCTN1 DDA1 DDR1 DDX1 DDX25 DECR1 DENND2A DGCR2 DHCR24 DHDDS DHFR DLG3 DNAAF19 DNAJA1 DNAJA2 DNASE2 DNM2 DOCK8 DOK2 DPP7 DPYSL4 DSTN DTX1 DUSP26 DYNC1I1 DYNC1LI1 ECE1 EDNRA EDNRB EFHC1 EFS EHBP1 EHD4 EID1 EIF2B2 EIF2B5 EIF3B EIF4E ELAVL4 EMILIN1 EMP3 ENPP4 ENTPD2 EPB41L2 EPS8 ERBIN ERI3 ERN1 ETV3 EVC EVC2 EVI2B EXOC3 F2RL3 FABP4 FABP7 FAM53B FAM89B FAS FBN1 FBXO31 FBXO44 FBXO7 FBXO9 FCER1G FCGR1A FCGR2B FCGR3A FCGRT FCRL2 FERMT3 FES FEZ1 FGD2 FGF13 FGFR1 FGFRL1 FGL2 FGR FHOD1 FKBP10 FKBP4 FLI1 FN1 FOLR2 FOXM1 FOXP4 FREM1 FSCN1 FSD1 FUBP3 FUCA1 FXR2 FXYD2 FYB1 FZR1 GAB1 GALC GALM GAP43 GAS2L3 GBP2 GBP5 GDF15 GDPD2 GFAP GINS1 GJA1 GLB1 GLDC GLIPR2 GLUL GMFG GNA15 GNAI1 GNB5 GNGT2 GNPDA1 GORASP1 GOT2 GPNMB GPR107 GPR183 GPSM1 GPX1 GRB2 GRN GSK3A GSN GSTP1 HCK HCLS1 HCST HDAC3 HERPUD1 HEXA HEXB HK1 HK2 HK3 HLX HMCES HMOX1 HMOX2 HPGDS HPS1 HSPB1 HSPB8 HVCN1 IFI30 IFIH1 IFNGR1 IGF1 IGF2BP3 IGFBP5 IGSF10 IGSF11 IKZF1 IL10RA IL16 IL17RA IL21R IL6R IMPA1 IMPDH1 INCENP ING1 INPP5D IRAK1 IRAK3 IRF1 IRF2BP1 IRF5 IRF8 IRGM ITGA5 ITGA6 ITGA7 ITGAL ITGAM ITGAX ITGB1 ITGB1BP2 ITGB2 ITGB4 JAM2 JUP KATNB1 KCNK1 KCNN4 KCTD13 KDM1A KIF1C KIF20A KITLG KLC2 KLHL22 KLHL6 KLHL8 LAMA5 LAMB2 LAMP1 LAMP2 LANCL2 LAPTM5 LAT2 LCP1 LCP2 LGALS3 LGI4 LGMN LHFPL2 LILRB4 LIMA1 LIMS2 LIPA LITAF LMO3 LOXL3 LRIG1 LRP1 LRP10 LRP4 LRRC4 LRRK1 LSP1 LST1 LTBP3 LTBR LYL1 LYN LYPD1 LZTR1 MAEA MAF MAFB MAGED1 MAML2 MAOB MAP2K2 MAPK13 MAPK3 MAPK8IP2 MAPKAPK2 MAPKAPK3 MCM10 MDFIC MEGF10 MEGF8 METRN MFSD1 MGAT1 MGST1 MITF MKI67 MKNK1 MLC1 MLKL MLLT11 MMP12 MMP14 MMP19 MMP8 MOB1A MRC1 MSI2 MSN MSR1 MSRB3 MT-CYB MT2A MTCH1 MTM1 MTMR10 MTX2 MVB12B MVP MXRA8 MYD88 MYO10 MYO1E MYO1F MYO1G MYO6 MYO7A MYO9B NAAA NAGLU NAPRT NARS1 NCAN NCF1 NCF4 NCKAP1L NDFIP1 NDN NDUFA13 NDUFS7 NECAB2 NECAP1 NECAP2 NEK6 NELFB NELFCD NES NFAM1 NFATC1 NFE2L2 NFKB2 NID1 NLRP3 NMI NNT NOCT NOLC1 NOTCH1 NOTCH2 NPC2 NPEPPS NPR1 NPR2 NQO1 NR1H3 NR2F6 NRROS NSG1 NSG2 NTRK2 OLFML2A OSGIN1 OSMR OTUD7B P2RX1 P2RX7 P4HB PAFAH1B2 PAK1 PAQR3 PAQR7 PARP10 PARP14 PARP3 PARP6 PARVG PBXIP1 PCARE PCTP PDGFA PDGFRB PDLIM4 PELP1 PF4 PFKFB3 PFKL PGP PGRMC2 PIEZO1 PIGQ PIK3CG PIK3IP1 PIM3 PIP4P1 PJA1 PKD1 PLA2G7 PLAU PLCB2 PLCD1 PLCD3 PLD2 PLD4 PLEKHH2 PLIN2 PLIN3 PLOD1 PLPPR2 PLTP PLXNB1 PLXNB2 PM20D1 PMF1 PMP22 PNPLA7 POLM POLR2D POSTN PPA1 PPM1G PPP1CA PPP1CC PPP2CB PPP2R1A PPP5C PQBP1 PRAM1 PRCP PRDM16 PRDX2 PRKAG2 PRKAR1B PRKCI PRMT1 PRMT5 PROS1 PRPF19 PRPS1 PRR5 PRR5L PRUNE1 PSCA PSD4 PSKH1 PSMB9 PSMC3 PSPC1 PTAFR PTGS1 PTPN6 PTPN7 PTPRC PTPRZ1 PTTG1IP PYCARD RAB11B RAB13 RAB20 RAB31 RAB32 RAB3B RAB3D RAB3IL1 RAB7B RABGEF1 RAC2 RAC3 RAN RASA4 RASAL3 RASGRP3 RASSF4 RGS2 RHBDF2 RHOC RHOQ RIC8A RIN2 RIPK3 RNASET2 RNF14 RNF19B RNF2 RNF20 RNF41 RNF8 RNFT1 RRBP1 RRM2 RTN1 RTN2 RTN3 RTN4 RUNX3 RXRA RYBP S100A13 S100A4 S100B S1PR3 SACK1H SAE1 SALL1 SASH3 SAT1 SBNO2 SCAMP2 SCARA3 SCHIP1 SCPEP1 SDC4 SDCBP SEC23B SEPSECS SFRP1 SFT2D2 SGSM3 SGTA SH2B3 SH3GL3 SH3KBP1 SHC1 SHOC2 SHTN1 SIAH2 SIGLEC1 SIPA1 SKAP2 SLAMF8 SLC11A1 SLC12A4 SLC12A9 SLC14A1 SLC15A3 SLC17A9 SLC1A3 SLC1A5 SLC20A2 SLC23A2 SLC25A3 SLC27A1 SLC29A3 SLC2A5 SLC2A6 SLC37A2 SLC39A1 SLC39A2 SLC39A3 SLC39A4 SLC44A2 SLC49A3 SLC6A15 SLC7A11 SLC7A7 SLC9A9 SLCO2B1 SLFN13 SMAD3 SMAP2 SMPDL3A SNAP91 SNED1 SNX10 SNX25 SNX5 SOCS3 SORBS3 SOST SPATA13 SPI1 SPOP SPP1 SPTA1 SPTAN1 SREBF1 SRSF3 SSC5D ST14 STAB1 STARD9 STAT4 STAT5A STING1 STK10 STK25 STK39 STK40 STMN1 STMN2 STMN3 STOM STRADB STXBP1 SULF1 SWAP70 SYK SYMPK TAGLN2 TAL1 TAOK3 TAP1 TAPBPL TBC1D10A TBC1D4 TBXAS1 TCF25 TCIRG1 TCN2 TCP1 TECTA TENT5C TEP1 TFEC TGFB1 TGFBR1 TGFBR2 TGIF1 THEMIS2 THRAP3 TICRR TIFA TIFAB TIMM22 TIMP1 TIPE2 TIPRL TJP2 TK1 TLE1 TLN1 TLR2 TLR3 TLR4 TLR5 TLR7 TLR8 TMBIM1 TMEFF2 TMEM106A TMEM150A TMEM176A TMEM35A TMEM37 TMEM50A TMEM63A TNFAIP2 TNFRSF19 TNFRSF1A TNFSF12 TNFSF18 TNIP2 TNPO3 TNS3 TOMM40 TOR1A TOR1B TP53INP1 TPCN2 TPM1 TPP1 TRAM1L1 TREM2 TRIL TRIM25 TRIM28 TRIM32 TRIM5 TRIM55 TRIP6 TRPC4AP TRPV2 TSG101 TSPAN10 TSPAN13 TSPAN17 TSPO TSSK4 TTC5 TTC7A TTYH3 TUBB TUBB2B TUBB3 TUSC3 TYROBP UAP1L1 UBA7 UBE2C UBE2D3 UBE2K UBE2R2 UBL7 UCHL1 UCP2 UHRF1 UNC13D UNC93B1 USP11 USP4 VAV1 VCAN VDAC2 VIM VPS26B VPS29 VPS35 VPS4A VPS53 VPS8 VSIR WAPL WAS WASF1 WDFY4 WIPF1 WNT5A XBP1 YBX1 YRDC YWHAB YWHAQ YWHAZ ZC3HC1 ZEB1 ZFP36 ZFP36L1 ZMPSTE24 ZPR1 ZWINT
Column: sj-xlsx-3-jcb-10.1177_0271678X221098811.xlsx-GOplot_72H_GMH_vs_Cont-genes

Genes (1248): AARS1 AASS ABCC10 ABCC5 ABCD4 ABRAXAS1 ABTB3 ACAD9 ACAT1 ACER3 ACOT1 ACOT7 ACOX3 ACP2 ACTR2 ACYP1 ADAMTS1 ADAMTS12 ADAMTS14 ADAMTSL3 ADGRA2 ADGRB2 ADGRB3 ADGRE5 ADGRG1 ADPGK ADPRHL1 ADPRM ADSS2 AGFG1 AGMO AGTR2 AHNAK AHR AHRR AIP AK2 AK3 AK8 AKAP3 AKR1A1 AKR1B1 ALAS1 ALAS2 ALDH1A2 ALDH1B1 ALDH3A2 ALG2 ALG5 ALKBH2 ALKBH5 ALOX15 ALPL AMN AMOTL1 ANKLE2 ANKRD13A ANKRD26 ANKRD29 ANKZF1 ANLN ANO2 ANTXR2 ANXA2 AP1B1 AP2A2 AP3D1 AP5M1 APEX2 APLF APOBEC2 APPL1 AQP1 AQP5 ARAP1 ARHGAP10 ARHGAP17 ARHGAP19 ARHGAP32 ARHGAP4 ARHGEF17 ARL15 ARL6IP4 ARMC1 ARMC9 ARMH4 ARPC2 ARPC5L ASB14 ASB3 ASCC2 ASCL2 ASF1B ASIC3 ASMT ASPH ASPSCR1 ATF1 ATF6B ATG101 ATG16L1 ATG7 ATM ATP1B4 ATP5MC2 ATXN7 AVPR2 AZI2 B3GALNT2 B3GAT2 B4GALT1 BABAM1 BAD BAG5 BAIAP2L2 BARD1 BASP1 BCKDK BCL3 BEST3 BICC1 BIRC5 BLMH BLOC1S3 BLOC1S4 BLTP3A BMPR1A BOLA1 BORA BRINP3 BRSK1 BTBD10 BTBD2 BTBD6 C2CD4A CACNB1 CADPS CALD1 CALHM3 CALU CAMK1 CAPN15 CAPN2 CAVIN1 CCDC126 CCDC136 CCDC137 CCDC77 CCDC92 CCL2 CCL5 CCNB1 CCPG1 CD163 CD164L2 CD2 CD27 CD2AP CD2BP2 CD46 CDC123 CDC37 CDC42EP2 CDCA5 CDH3 CDH5 CDK5 CDKN3 CEBPZOS CECR2 CELA1 CELSR1 CENPI CENPK CENPT CENPU CENPW CEP85L CERS2 CES5A CFAP100 CFAP20 CFAP65 CGAS CGNL1 CHCHD1 CHCHD7 CHORDC1 CHRM2 CHRNA1 CHRNA10 CHRNA4 CHST8 CHTF18 CHUK CIC CIMIP2A CKS2 CLCN7 CLDN15 CLEC3A CLEC3B CLEC4D CLEC4E CLIC1 CNGA1 CNGA4 CNGB3 CNIH4 CNN3 CNOT11 CNOT4 CNOT8 CNST CNTFR CNTN6 COG8 COL11A1 COL12A1 COL17A1 COL18A1 COL3A1 COL4A3 COL4A5 COL5A1 COL6A2 COLEC12 COMTD1 COPE COPRS COPS8 COQ2 COQ5 COX20 CPA4 CRB2 CRBN CREBRF CRHR1 CRYBG3 CSF2RB CSNK2A2 CSNK2B CSPG4 CST7 CTDSP2 CTH CTNNAL1 CTNNBIP1 CTNS CTRC CWF19L2 CXCL1 CXCL3 CYBRD1 CYP51A1 DAG1 DCLRE1C DCTD DCTN1 DCTN2 DCTN6 DDA1 DDHD1 DDI2 DDX1 DDX24 DDX25 DDX28 DDX55 DDX56 DEGS2 DENND1B DENND4C DENND6A DEPDC1B DES DGAT1 DGKQ DHH DHRS2 DHX32 DHX40 DIP2B DMC1 DMPK DMXL2 DNAH1 DNAJA1 DNAJB6 DNAJC12 DNAJC28 DNHD1 DOK2 DOK3 DPF3 DPH1 DPH7 DPP9 DPY19L4 DPYSL4 DRAM1 DRD5 DRG1 DSCC1 DST DTD1 DTD2 DUOX1 DUOX2 DUSP16 DYM DYNLL1 E2F2 EAF2 EAPP EBAG9 EDA EDARADD EDEM1 EFCAB11 EFCC1 EFEMP2 EFHC1 EFL1 EGFR EI24 EIF1AX EIF2S1 EIF3G EIF4H EIF5A ELF5 ELK4 ELL EMC2 EMILIN2 EML3 EMP3 ENHO ENTPD6 ENTPD7 EPB41L4B EPM2A EPPIN EPS8L1 ERBB2 ERCC1 ERCC6L ERCC6L2 ERI3 ERLIN2 ERMN ESF1 ESM1 ESRRG ESYT1 ETV3L ETV5 EVC2 EVPL EXOG EXOSC4 EXTL3 FAABTP FABP7 FADS3 FAM135A FAM174B FAM20A FAM241B FAM32A FAM3C FAM50B FANCD2 FANCG FANCI FASTKD3 FBLN1 FBLN7 FBXL15 FBXO25 FBXO3 FBXO4 FBXO7 FGF14 FGF18 FGFR1 FHL2 FIBIN FKBP10 FKBP9 FLNC FLRT1 FLRT2 FMNL3 FOXD1 FOXO4 FRA10AC1 FREM1 FSCN2 FTO FUT2 GABPB2 GABRA2 GABRA6 GAD1 GADD45GIP1 GALE GALNT12 GALNT14 GALNT3 GANAB GAS2 GATA6 GDAP1L1 GDI2 GDPD2 GEMIN6 GEMIN7 GFOD1 GFRA2 GGA2 GHR GINS1 GKN2 GLB1L GLIPR1 GLIS3 GLMN GLRX3 GMNC GNA13 GNAI2 GNAL GNAO1 GNG13 GOLGA4 GOLIM4 GOLM1 GOPC GPAM GPATCH3 GPC1 GPR135 GPR25 GPR26 GPS1 GPX4 GRHL1 GRXCR2 GSS GTF2B GTF2H1 GTF2H5 GTPBP10 HARS1 HDX HEATR4 HECA HEMK2 HERC4 HERPUD2 HES1 HGFAC HINT1 HK1 HMBOX1 HMGCS2 HPCAL1 HPD HPS1 HSP90AB1 HSPA4 HSPA8 HSPA9 HSPB9 HSPBP1 HTR1A ID2 IFFO2 IFITM10 IFITM2 IFNAR2 IFT54 IGDCC4 IGFBP5 IGHMBP2 IGSF10 IGSF6 IL17RC IL1R1 IL25 IL2RB IL36R IL4R IMMT INO80E INTS6 INVS IPPK ITGA2B ITGA5 ITGB1 ITGB4 JAM3 JAZF1 JKAMP KANK2 KANSL1L KAT7 KBTBD3 KCNAB3 KCNE3 KCTD19 KHNYN KIF20A KIF20B KIRREL2 KLF3 KLHDC4 KLHDC8B KLHL22 KLHL23 KLHL8 KLK7 KMT5A KNSTRN KRT77 LAG3 LAGE3 LAMA2 LAMB1 LAMB2 LANCL2 LARP7 LAT LATS2 LCMT1 LCMT2 LEFTY2 LEPR LGR6 LHFPL1 LHFPL5 LHX4 LIFR LIMA1 LIN9 LIPT2 LLGL1 LLGL2 LMAN1 LMCD1 LOXL3 LPIN3 LRAT LRFN3 LRRC17 LRRC26 LRRC28 LRRC34 LRRC3B LRRC46 LRRC71 LRRCC1 LSM2 LSM4 LSM5 LTA4H LTB4R LTBP3 LUC7L2 LUC7L3 LY6H LY75 LYPD2 LYPD6B LYRM1 LYSMD3 LYSMD4 LZTR1 MAFA MAFG MAGEE1 MAMDC2 MAML2 MAN2A2 MAPK13 MAPK14 MAPK3 MAPK8IP2 MAPK8IP3 MAPKAPK2 MAPKAPK5 MAST3 MASTL MAT2A MBD2 MBLAC1 MCEMP1 MCFD2 MDFIC MECR MED13 MED6 MEF2B MEF2D MEGF10 METTL4 MFHAS1 MFRP MFSD11 MGAT1 MGME1 MICAL2 MID2 MIEN1 MIS18BP1 MISP MKLN1 MLLT11 MMP14 MMP2 MNAT1 MOAP1 MOCS3 MOV10 MPHOSPH9 MRAS MRE11 MRGPRF MRI1 MRM2 MRM3 MRPL12 MRPL21 MRPL27 MRPL45 MRPL49 MRPL50 MRPL52 MRPL53 MRPL55 MRPS11 MRPS17 MRPS18B MRPS2 MRPS24 MRPS35 MSH4 MSI2 MSLN MSN MSS51 MSTN MTBP MTCH1 MTMR1 MTMR11 MTMR12 MTX2 MTX3 MYCBP MYG1 MYL4 MYOZ1 MYZAP NAA10 NAA80 NAIF1 NARS1 NAT14 NAXD NDUFAF1 NDUFV3 NEGR1 NEK9 NEUROD4 NFAT5 NGFR NHLRC3 NIFK NIPSNAP1 NKAIN2 NLK NME1 NOTCH1 NOX3 NOXRED1 NPAT NPBWR1 NPC1 NPFF NPHS1 NPNT NR1I3 NRARP NRBF2 NRDC NRG4 NRIP1 NSDHL NSMCE4A NT5C3A NTMT1 NTN4 NUDCD1 NUDCD2 NUDT1 NUDT3 NUS1 NXNL1 NXPH4 NYAP2 OAZ1 ODAD1 ODAD2 ODAD4 OIP5 OLFML2A OLFML3 OLIG2 OPTC OSBPL10 OSBPL8 OSGEP OSGIN2 OSMR OTOF OTUD1 OTUD6B OTUD7B OXSM P2RX7 P4HB PABIR1 PABPN1L PAK1 PAK1IP1 PAQR3 PAQR9 PARN PARPBP PARVA PCDHB5 PCDHGC3 PCOLCE PCSK1N PCSK9 PCYOX1L PDCD2 PDE6C PDE6D PDE6H PDE8A PDGFA PDLIM3 PDXK PDZD9 PER1 PEX13 PEX3 PGAM2 PGRMC1 PGRMC2 PGS1 PHKG2 PHYHD1 PHYHIP PI4K2B PI4KA PIBF1 PIEZO1 PIF1 PIGA PIGB PIK3C2A PIKFYVE PIP4P2 PJVK PKMYT1 PLCB3 PLCB4 PLCD1 PLCL2 PLD2 PLEKHA3 PLEKHH2 PLEKHM1 PLIN2 PLIN3 PLXNB1 PMEPA1 PMF1 PMFBP1 PML PMP22 PMVK PNISR PNLDC1 PNLIPRP1 PNO1 PNOC PNPLA3 PNPLA8 POLR1D POLR2C POLR2E POLR2F POLR2J POLR2K POLR3A POMT1 POR POU2F1 PPEF1 PPFIA1 PPIL1 PPIL2 PPIL6 PPL PPME1 PPP1CB PPP1CC PPP1R13B PPP1R14A PPP1R14C PPP6C PRAM1 PRCP PREP PRKAG2 PRKAR1A PRKCD PRKCI PRKD1 PRMT5 PROM1 PRPF18 PRPS1 PRR5L PRR7 PRRX2 PRSS51 PSCA PSMA1 PSMA4 PSMB3 PSMB5 PSMC2 PSMC3 PSMD13 PSMD3 PSMD7 PSMG3 PSPH PTBP3 PTCH1 PTGES3L PTGIR PTP4A3 PTPN13 PTPN14 PTPN21 PTPN22 PTTG1 PUS1 PXN RAB11A RAB11FIP4 RAB12 RAB18 RAB1A RAB25 RAB2B RABEP1 RABEPK RABGGTA RACGAP1 RAD21L1 RAD23B RAD50 RAD51 RAD51C RAD52 RAD54L RALGAPA1 RANBP10 RANBP2 RANBP9 RANGAP1 RAP1A RASGRP4 RB1CC1 RBBP9 RBM38 RC3H1 RDH11 RDX REEP4 REG4 RER1 RETN RFFL RFX2 RGS12 RGS19 RHBDD2 RHBDF2 RHEB RHOQ RIN1 RIOK2 RIPOR2 RNASEH2B RNF150 RNF187 RNPEPL1 ROR1 ROS1 RPA1 RPL30 RPL36 RPL39 RPN1 RPS21 RPUSD3 RRAD RRP36 RTL8A RWDD1 RWDD2B RXYLT1 S100A8 SACK1H SACS SAE1 SARNP SBNO2 SC5D SCFD2 SCN3B SDF2L1 SDHAF3 SEC24A SEC24D SEC61A1 SEC61A2 SEL1L SEMA3A SENP8 SEPSECS SERPINE1 SETDB2 SF3B5 SFTPC SGPL1 SGSM3 SGTA SH2D2A SH3BP5L SH3GL3 SH3PXD2A SHARPIN SHC4 SHCBP1 SHLD1 SHROOM2 SIAH2 SIGMAR1 SIK2 SIKE1 SIX1 SKA3 SLC12A9 SLC13A4 SLC16A8 SLC17A5 SLC1A5 SLC1A6 SLC22A12 SLC22A23 SLC22A5 SLC25A10 SLC25A25 SLC25A30 SLC25A32 SLC25A35 SLC26A11 SLC27A4 SLC37A1 SLC38A6 SLC38A7 SLC39A2 SLC39A3 SLC43A3 SLC47A2 SLC4A2 SLC5A10 SLC71A1 SLC7A6OS SLC7A7 SLC9A8 SLC9D1 SLCO1C1 SLCO2A1 SLITRK5 SLX9 SMC2 SMG5 SMIM17 SMIM19 SMOC1 SNED1 SNRNP70 SNRPF SNTG2 SNX17 SNX25 SNX30 SNX7 SOCS3 SOCS4 SOWAHB SOX2 SP2 SPAG5 SPAG7 SPAG8 SPATA13 SPATA16 SPDL1 SPIC SPICE1 SPN SPRTN SPSB3 SPTA1 SPTLC3 SRP14 SSR4 SSTR2 ST3GAL4 ST6GALNAC1 STAC3 STAG2 STAMBP STARD9 STIP1 STK16 STK32C STK39 STK40 STMN2 STOM STRAP STRC STUB1 STX16 STX18 STXBP4 SULF1 SUMO1 SUN1 SVEP1 SYDE1 TACO1 TAF12 TANC2 TBC1D1 TBC1D10A TBC1D22A TBC1D4 TBCE TBKBP1 TCEANC2 TCERG1L TCF7L1 TCHP TCN2 TCP11L1 TDRD9 TEAD3 TEC TFAP2B TGFBR3 TGFBR3L TGIF1 TGM6 THAP11 THAP2 THBD THYN1 TIMM9 TK1 TLN2 TMC8 TMEFF2 TMEM11 TMEM123 TMEM128 TMEM138 TMEM147 TMEM158 TMEM168 TMEM169 TMEM177 TMEM198 TMEM202 TMEM214 TMEM222 TMEM26 TMEM260 TMEM42 TMEM65 TMEM68 TMEM69 TMEM72 TMPRSS11F TNFRSF4 TNNT2 TOB1 TOB2 TOGARAM1 TOMM22 TOMM40L TOMM5 TOMM70 TOR1A TOR1B TOR2A TPM2 TRADD TRAF6 TRAM2 TRANK1 TRAP1 TRAPPC2L TRAPPC6B TREM1 TRIAP1 TRIM14 TRIP11 TRMT5 TRMT61A TRMU TRPM1 TRPM3 TRPV4 TSC22D3 TSLIG3A TSNAX TSPAN13 TSPYL1 TSSK4 TSTD1 TTC17 TTC39C TTI1 TTLL13 TTLL5 TUBA1B TUBB6 TUBG2 TUT7 TVP23B TWSG1 TXNDC15 TXNIP TXNL1 TYK2 UBAC1 UBE2C UBE2M UBE2T UBQLN2 UCHL1 UGCG UIMC1 UNC45B UNKL UQCC2 UQCC3 UROS USH1G USO1 USP11 USP28 USP36 USP38 UTP18 UVSSA VCP VEGFB VEZT VMA21 VPS28 VPS35L VPS50 VPS53 VSIG10 VSTM5 VTA1 VWF WAPL WASF2 WASHC4 WDR13 WDR18 WDR27 WDR53 WDR55 WNT4 WNT6 WNT7B WRN WWP1 XK XPNPEP3 YARS1 YARS2 YIPF2 YJU2 YJU2B YTHDF1 YWHAE YWHAQ ZBTB1 ZBTB20 ZBTB22 ZBTB25 ZBTB42 ZBTB44 ZC3H15 ZC3H6 ZC3H7B ZCCHC18 ZDHHC13 ZDHHC18 ZDHHC3 ZEB1 ZFR2 ZHX1 ZKSCAN5 ZNF354B ZNHIT3 ZSCAN26
Column: sj-xlsx-3-jcb-10.1177_0271678X221098811.xlsx-GOPlot_Cont_72H_vs_6H-genes

Paper: PMC9441725 (part 1 of 2)
